Source: Rummagene, which extracts columns of genes from supplementary tables. Genes are given as human symbols even where the study used another organism, and not in the table's order.

Genes (113): ATP6V1A, CUL2, SYBU, CPVL, ZNF710, ANKRD54, TPK1, GLDC, DPP6, EVI2A, VHL, PCSK5, SH2B1, KCNN2, HSD17B12, SDK1, ENAH, LIN28B, RNASEK, IFITM3, AS3MT, GMEB1, SEPTIN14, ERC2, CAD, GON4L, CXorf65, EGLN1, NF1, BNIP3L, RANBP17, SLC35F1, STRIP1, HSP90AA1, DOCK1, EIF3L, NR1H3, DACH2, ETNK1, FGF1, OGDH, VSIR, NELFA, SUPT16H, LST1, CLIC1, KCNIP4, CTNNA3, PTPRD, SSRP1, PTPN1, PLEKHA2, WT1, TMEM94, IWS1, CACNA2D4, DLGAP1, KCNN4, HIF1A, ZNF112, HIRA, CLTC, TUT4, CSMD1, CCND3, ATP6V1G1, ATP6V0D1, TSC2, LIAS, SKIDA1, RHOF, CENPI, LRMDA, CNTNAP2, HNRNPL, PTPN6, NELFCD, ERBB4, TIAM2, TMC7, ICA1L, MGAT5B, NFYC, JSRP1, ARL17B, ISY1, PPP1R9A, CLN3, NPRL3, TSC1, SPI1, AGBL2, CADM2, ATP6V0A2, ATRNL1, CLCN7, RBFOX1, OSBP2, CRAMP1, ANKS1B, CDH12, ATP6AP1, NBAS, KLF16, CNOT9, ENPEP, STAG2, NMRAL1, GPC3, IL32, VMA12, UNK, RYR3
Column: elife-22693-fig1.xlsx-Annotation-Input_ID
Caption: most enriched for trapping insertions according to biological process and molecular function (Figure 1B, **Supplementary file 1**)  List of genes enriched in the KMB7 genetic screen ranked according to biological process and function.DOI: http://dx.doi.org/10.7554/eLife.22693.015

Genes (114): RYR3, NELFA, CENPI, GMEB1, RANBP17, PCSK5, DACH2, NPRL3, EGLN1, TIAM2, IFITM3, ATP6V1G1, LIAS, DOCK1, NMRAL1, ZNF112, INTS13, BNIP3L, CNTNAP2, GPC3, VMA12, IWS1, AS3MT, RNASEK, CAD, PTPRD, HSP90AA1, CDH12, IL32, VSIR, ANKRD54, PTPN1, SUPT16H, STRIP1, CTNNA3, DLGAP1, CLCN7, ICA1L, UNK, TSC2, CADM2, NELFCD, ZNF710, OGDH, GLDC, CSMD1, ATP6AP1, SH2B1, CNOT9, LIN28B, NR1H3, AGBL2, LST1, KCNN4, ATP6V0A2, CACNA2D4, SSRP1, HIF1A, KLF16, NF1, ENAH, ISY1, ANKS1B, TUT4, KCNN2, FGF1, CLN3, TMEM94, NBAS, SEPTIN14, CXorf65, SPI1, ERBB4, CCND3, GON4L, CLIC1, RBFOX1, EIF3L, DPP6, PTPN6, KCNIP4, CPVL, VHL, HSD17B12, JSRP1, ATRNL1, HNRNPL, PPP1R9A, EVI2A, LRMDA, TSC1, SDK1, ERC2, NFYC, ATP6V1A, ENPEP, SKIDA1, OSBP2, SYBU, RHOF, PLEKHA2, CRAMP1, ARL17B, SLC35F1, CUL2, TMC7, ATP6V0D1, STAG2, CLTC, WT1, ETNK1, MGAT5B, TPK1, HIRA
Column: elife-22693-fig1.xlsx-Annotation-Gene_Symbol

Paper: PMC5391204
